Paper: PMC12444790
Source: Rummagene, which extracts columns of genes from supplementary tables. Genes are given as human symbols even where the study used another organism, and not in the table's order.

Column: jmm-74-02038.nxml-Table_1-Unnamed_0
Genes (5): PTPRC HMOX1 NLRP3 TJP1 GAPDH
